Paper: PMC7887593
Gene lists read by software from the paper's tables and supplementary files (Rummagene). Names were converted to human gene symbols, whatever the organism studied; row order is not kept.

Column: ADVS-8-2003526-s004.xlsx-mature_enterocytes-Mature_enterocyte_gene_name_n_497
Caption: Supplemental Table 4  Click here for additional data file
Genes (442): ABAT, ABCB1, ABCC2, ABCD3, ABCG2, ABCG5, ABCG8, ABHD14A-ACY1, ABHD3, ABHD6, ABR, ACAA2, ACAD11, ACADM, ACBD4, ACE, ACE2, ACOT11, ACOT9, ACOX1, ACP5, ACP6, ACSL5, ACTN4, ACY1, ADAMTSL5, ADGRG7, ADH4, ADIPOR2, ADTRP, AGPAT2, AHNAK, AKR1B10, AKR7L, ALAS1, ALDH18A1, ALDH1A1, ALDH1L1, ALDH9A1, ALDOB, ALPG, ALPI, ALPP, AMN, ANPEP, AP2A2, APOA1, APOA4, APOB, APOC3, APOL1, APOL2, APOL3, APOL4, APRT, AQP11, ARG2, ARHGAP26, ATP1A1, ATP6V0A2, BAIAP2L1, BCHE, BCL2L15, BCO2, BKGD, BMP3, BPNT1, BTNL2, C11orf86, C17orf78, C19orf33, C1orf116, CA4, CARD16, CASP1, CASP6, CASP7, CAST, CBLC, CCDC134, CCDC88C, CCL25, CCS, CD36, CDA, CDC42EP2, CDH17, CDKN2B, CEACAM20, CES2, CHCHD7, CHP2, CIDEB, CKB, CKMT1A, CKMT1B, CLCN2, CLEC2D, CMBL, CNDP2, COBL, CORO2A, COX7A1, CRACD, CRAT, CREB3L3, CST6, CTAGE1, CTAGE15, CTAGE4, CTAGE6, CTAGE8, CTAGE9, CTSS, CYB5R3, CYP2C8, CYP2D6, CYP2D7, CYP3A4, CYP3A43, CYP3A5, CYP3A7, CYP3A7-CYP3A51P, CYP4F2, CYP4F8, CYP4V2, DAB1, DECR1, DGAT1, DGAT2, DGKQ, DHRS1, DHRS11, DLST, DNM1, DPEP1, DPYD, DQX1, ECI2, EDN2, EDN3, EHHADH, EMP1, ENO1, ENPEP, ENTPD5, EPHA1, EPHX2, ERBB3, EXOC3L4, EZR, FAAH, FABP1, FAHD1, FAM234A, FAM3B, FAM78A, FARP2, FCGRT, FEZ2, FHIP1A, FMO4, FMO5, FRK, FRMD8, GALM, GALT, GCNT2, GDA, GGACT, GGT1, GGTLC1, GGTLC2, GGTLC3, GNA11, GNG12, GNPDA1, GPD1, GPI, GPR155, GPT, GRAMD2B, GSDMD, GSTA1, GSTA4, GSTK1, GSTM1, GSTP1, GUCD1, HACL2, HADH, HADHA, HAGH, HDHD3, HECTD3, HKDC1, HNF4G, HSD17B2, HSD17B4, HSD17B6, IDH1, IFNGR2, IGSF5, IGSF9, IL17RC, IL18, IRAK2, ITGA3, ITPK1, KBTBD11, KCNK5, KHK, KIAA0319L, KIFC3, KLC4, KRT20, LAD1, LCT, LGALS3, LIPE, LMBR1L, LOC102724197, LPCAT3, LPGAT1, LRP1, LRRC19, LYPLA1, MAF, MALL, MAOA, MAOB, MARCHF2, MARCHF6, MCU, MDH2, MEP1A, MEP1B, MERTK, MGAM, MGAT4C, MIA2, MICAL2, MME, MNMIP1, MOCOS, MOGAT2, MPP1, MS4A10, MS4A18, MTTP, MVP, MYL12B, MYLK, MYO1D, MYO5B, MYO7A, NAALADL1, NAPRT, NAT8, NEK3, NET1, NIPSNAP3A, NKIRAS2, NLRP6, NPC1L1, NR1H3, NR1I3, OCM, OCM2, OGDH, OPTN, OSGIN1, PAPSS2, PAQR7, PARP9, PBLD, PCCB, PCSK5, PCYT1A, PEPD, PEX11A, PEX19, PFKFB4, PGD, PGM2, PHETA1, PHGR1, PLA2G12B, PLD1, PLIN3, PLS1, PM20D1, PPARGC1A, PPP1R14D, PRAP1, PROZ, PRXL2B, PTDSS1, PTK6, PTTG1IP, PXDC1, QNG1, RAB11FIP3, RAB17, RBP2, RDH16, REEP6, REG1B, RETSAT, RFK, RHBG, RHOD, RILPL2, RMDN3, RNF13, RUFY3, RXRA, S100G, SAR1B, SAT1, SCO2, SCP2, SEC23A, SEMA4G, SFT2D2, SFXN1, SGPL1, SH3TC1, SHPK, SI, SIDT2, SLC11A2, SLC13A1, SLC13A2, SLC15A1, SLC16A5, SLC18B1, SLC22A1, SLC23A2, SLC25A34, SLC25A36, SLC25A37, SLC25A45, SLC26A3, SLC26A6, SLC27A4, SLC28A1, SLC2A2, SLC2A9, SLC31A1, SLC34A2, SLC35F5, SLC37A4, SLC39A4, SLC39A5, SLC3A1, SLC3A2, SLC43A2, SLC46A1, SLC51A, SLC51B, SLC52A2, SLC5A1, SLC5A11, SLC5A9, SLC6A20, SLC6A4, SLC7A7, SLC7A8, SLC7A9, SLC9A2, SLC9A3, SMLR1, SMPDL3A, SNX13, SNX9, SOAT2, SOWAHA, SPHK1, SPINT1, SPSB1, SQOR, SRXN1, ST3GAL4, STOM, STX12, SULT1B1, SULT2B1, TAX1BP3, TBC1D14, TBC1D22A, TBC1D24, TCN2, TEP1, TFG, TGFBI, THNSL2, TICAM1, TKFC, TM4SF5, TM6SF2, TMEM106A, TMEM120A, TMEM135, TMEM139, TMEM230, TMEM236, TMEM252, TMEM253, TMEM37, TMEM41A, TMEM82, TMEM86A, TOB1, TOR1AIP2, TREH, TRIM31, TRIM5, TSC22D3, TSPAN15, TSTD1, TUBAL3, TXLNG, TXNDC17, TYMP, UGDH, UGT1A1, UGT1A6, UGT2A3, UPP1, URGCP, VAT1, VIPR1, VMP1, VWCE, XDH, XKR9, XPNPEP1, ZDHHC7, ZFYVE21, ZNF511-PRAP1, ZZEF1

Column: ADVS-8-2003526-s004.xlsx-goblet_cell-Goblet_cell_gene_name_n_401
Caption: Supplemental Table 4  Click here for additional data file
Genes (381): AACS, AGR2, ALDH3B2, ALYREF, ANG, ANK3, ANO7, APPL2, ARF4, ARFGAP1, ARFIP2, ASNS, ASPH, ATF4, ATOH1, ATP2C2, B3GNT3, B3GNT5, B3GNT7, BACE2, BCAS1, BCAT2, BET1, BET1L, BHLHE40, BMP8A, BPNT2, BSCL2, C11orf24, C1GALT1, C1GALT1C1, C2CD2L, C9orf152, CA8, CALR, CAMSAP3, CANT1, CAPN7, CAPN8, CAPN9, CAPNS1, CBFA2T3, CCL15, CCL23, CCND3, CD9, CDK5RAP3, CGREF1, CHRM1, CHST4, CILK1, CLPTM1L, CLTB, CMPK1, CMTM7, CMTM8, COG3, COG6, COPB1, COPB2, COPG1, CPD, CRACR2A, CRACR2B, CREB3L1, CREB3L4, CRELD2, CSRP1, CXADR, CYP2J2, CYP51A1, DAP, DCBLD2, DDOST, DIPK1A, DNAJB11, DNAJC10, DNAJC3, EDEM1, EDEM2, EDEM3, EHD4, EIF2AK3, EIF2AK4, EIF4EBP1, ENTPD4, ERGIC1, ERLN, ERN2, ETNK1, F2RL1, FAM114A1, FAM174B, FAM3C, FAM3D, FCGBP, FFAR1, FGFR3, FHL1, FKBP11, FOXA3, FRY, FUT4, FUT8, FYRD1, GAL3ST2, GALE, GALK2, GALNT10, GALNT12, GALNT3, GALNT4, GALNT5, GALNT6, GALNT7, GALNTL6, GCC2, GDAP1L1, GFI1, GFPT1, GFUS, GGCX, GID4, GMDS, GMPPA, GMPPB, GNE, GNPNAT1, GOLGA5, GOLGB1, GOLM1, GOLPH3L, GOLT1B, GORASP1, GORASP2, GPR180, GPR20, GRK2, GUCA2A, GUK1, HDLBP, HERPUD1, HGFAC, HID1, HILPDA, HM13, HOMER2, HPD, HSP90B1, HSPA13, HSPA5, HYOU1, IER3IP1, IFT20, IKBIP, INAFM1, ITGA2, JTB, KCNH3, KCNK6, KCTD14, KDELR2, KDELR3, KIF13A, KLF4, KLK1, KRTCAP2, LDAF1, LIPH, LITAF, LMAN1, LRRC26, LSS, MANF, MANSC1, MCF2L, MGAT3, MIA3, MKNK2, MLLT3, MLPH, MON1A, MORF4L2, MSMO1, MUC2, MYO5C, NAGA, NANS, NFKB2, NIPAL2, NOAZFP, NUCB1, ODF2L, OSBPL2, OST4, OSTC, P2RX4, PACSIN1, PARM1, PCK1, PCSK7, PCSK9, PDIA3, PDIA4, PDIA5, PDIA6, PDXDC1, PGM3, PLA2G10, PLAC9, PLCB1, PLLP, PLPP5, PMM2, POC1B-GALNT4, PPIB, PRRC1, PTGER4, PTPRR, PYGB, PYROXD1, QSOX1, RAB3D, RAMP1, RAP1GAP, RASA4, RASA4B, RASD2, RASEF, RASSF6, RCAN3, RELL1, REP15, RFC1, RNF39, RPN1, RPN2, RRBP1, SAMHD1, SAR1A, SCAMP1, SCIN, SCNN1A, SDF2L1, SEC16A, SEC22B, SEC23B, SEC23IP, SEC24D, SEC61A1, SEC61B, SEC61G, SEC62, SEL1L3, SELENOS, SEPTIN5, SERP1, SGSM3, SH3BGRL3, SH3PXD2A, SIDT1, SIL1, SLC10A7, SLC12A8, SLC16A6, SLC17A9, SLC1A5, SLC22A15, SLC22A23, SLC30A7, SLC35A1, SLC35A2, SLC35C1, SLC37A1, SLC37A3, SLC38A10, SLC39A1, SLC39A11, SLC39A7, SLC41A2, SLC49A3, SLC50A1, SLC66A3, SLC7A4, SLC9D1, SMIM14, SMIM3, SMIM5, SPATS2L, SPCS2, SPCS3, SPDEF, SPINK4, SPPL2A, SPRYD3, SRD5A1, SRM, SRP72, SRP9, SRPRA, SRPRB, SSR1, SSR2, SSR3, SSR4, ST3GAL1, ST3GAL6, STARD3NL, STK38L, STT3A, STX17, STX5, STXBP6, SYBU, SYNGR2, SYNJ2, SYT7, SYTL2, SYTL4, SYVN1, TARS1, TBC1D30, TC2N, TDRD7, TEKTIP1, TFCP2L1, TFF3, TLCD4, TLNRD1, TM9SF2, TM9SF3, TMBIM4, TMED2, TMED3, TMED9, TMEM123, TMEM165, TMEM183A, TMEM214, TMEM248, TMEM39A, TMEM63A, TMPRSS2, TMSB10, TNFRSF21, TNK2, TOM1L1, TOR3A, TPCN1, TPD52, TPSG1, TRABD, TRAM1, TSPAN1, TSPAN13, TST, TTC39A, TULP4, TVP23B, TVP23C-CDRT4, TXNDC11, TXNDC5, UAP1, UBA7, UFL1, UFSP2, UGGT1, UGP2, UTP11, VPS37C, WARS2, XBP1, YIF1B, YIPF3, YIPF5, YIPF6, ZBP1, ZBTB8A, ZC3H7A, ZG16, ZNF467

Column: ADVS-8-2003526-s002.xlsx-TT_AR_vs_BR-Gene_name
Caption: Supplemental Table 2  Click here for additional data file
Genes (256): AASDHPPT, ABAT, ABCD1, ABHD6, ACAA1, ACAA2, ACADM, ACADSB, ACADVL, ACAT1, ACBD5, ACO2, ACOT7, ACSF2, ACSL5, ACY1, ADA, ADH4, ADH6, ADIRF, AFG2A, AHCYL1, AHR, AIDA, AIFM1, AKR1B10, AKR7A3, ALDH1A1, ALDH3A2, ALDOB, ALPI, ANK3, ANXA13, AOC1, APBB1IP, APOA4, APOC2, APOC3, ATP2B1, AZU1, BDH2, BLOC1S3, BPHL, BTN3A2, CAMP, CASP1, CAT, CBR1, CCDC86, CD14, CD209, CD74, CES2, CHGB, CLCC1, CLIC5, CMBL, CPS1, CPT1A, CPT2, CRAT, CRYL1, CSE1L, CSTF3, CYB5A, CYBB, CYP2C9, CYP2J2, CYP2S1, CYP3A4, CYP3A5, CYP4F2, DDAH1, DDX21, DDX5, DECR1, DEFA3, DGAT1, DHRS11, DHX32, DHX9, DLD, DNMT1, DPCD, DPP4, DTX3L, EARS2, EEF2, EIF2A, EIF4G1, EIF4G2, EPHX1, EPHX2, EPX, ETFB, ETFDH, FABP1, FABP2, FASN, FAU, FBP1, FEN1, FMO5, GALT, GBP1, GCA, GCHFR, GDA, GIMAP7, GIPC2, GLOD4, GPD1, GPT, GSR, GSTA2, HAAO, HADHA, HADHB, HEBP1, HLA-A, HMGCS2, HNRNPAB, HNRNPM, HSD17B2, HSDL2, HSPA4, HSPH1, IMPDH2, IRF9, KHK, KPNA2, LCT, LDHB, LGALS9, LHPP, LPCAT1, LRRC59, LSM2, LTF, LYN, MAOA, MAPK9, MCM2, MCM3, MCM4, MCM5, MCM6, MCM7, METTL26, MME, MNDA, MPO, MPST, MS4A18, MTARC2, MTTP, MYO1F, NAMPT, NAT10, NAXD, NCAPD2, NCAPG, NHERF1, NMI, NOP53, NOS2, NUDT16, OAT, OGDH, PABPC1, PARP14, PARP9, PARVG, PBLD, PCK2, PDCD11, PDK2, PDK3, PDK4, PEBP1, PEPD, PES1, PFDN5, PGRMC1, PGRMC2, PIGR, PKLR, PLIN3, POLD1, POR, PRIM2, PRTN3, PSME3, PXMP2, RAC2, RBM3, RBP2, REEP6, RNF213, RPL11, RPL18, RPL22L1, RPL27, RPL27A, RPL30, RPL38, RPL7, RPS13, RPS7, RRM1, RRM2, RRM2B, RRP12, S100A8, S100A9, S100G, SCIN, SCP2, SEC14L2, SERBP1, SI, SLC13A2, SLC25A20, SLC27A4, SLC2A2, SLC2A5, SLC5A1, STAT1, STAT2, STAT3, SUCLA2, SUCLG2, SULT1A1, SULT1B1, SULT2A1, SUPT16H, TAP1, TAP2, TAPBP, TFG, TFRC, TKFC, TKT, TMEM192, TMSB10, TREH, TRIP12, TST, UBL7, UGT1A10, UGT2A1, UGT2A3, UQCRB, VIL1, VRK1, WARS1

Column: ADVS-8-2003526-s002.xlsx-TT_A_NR_vs_B_NR-Gene_name
Caption: Supplemental Table 2  Click here for additional data file
Genes (38): ALG13, ALYREF, APOB, APOC3, ARFGEF3, ASPA, ATP13A1, ATP5MK, ATP5PF, BUB3, CA1, CASP1, CAV1, CD109, CYP3A4, DCN, ENOPH1, GIMAP7, GRAP2, HBB, HDDC3, HNRNPF, LAMA3, MNDA, MSI2, NOS2, PLCG1, RNF213, RPL18, RPS6, RTN1, S100A9, SFPQ, SLC39A14, SMC3, TAP2, TAPBP, TUBGCP3

Column: ADVS-8-2003526-s002.xlsx-LCM_AR_vs_BR-Gene_name; ADVS-8-2003526-s002.xlsx-LCM_t-test_difference-Gene_names
Caption: Supplemental Table 2  Click here for additional data file
Genes (438): AADAC, ABAT, ABCD1, ABCD3, ABHD14B, ABHD6, ACAA1, ACAA2, ACAD11, ACADM, ACADS, ACADSB, ACADVL, ACAT1, ACE, ACO1, ACO2, ACOT1, ACOT7, ACOX1, ACSF2, ACSL5, ACSS1, ACY1, ADA, ADH4, ADH6, ADIRF, ADSS2, AHCYL1, AIFM1, AK2, AKR1A1, AKR1B10, AKR7A2, AKR7A3, ALDH1A1, ALDH3A2, ALDH7A1, ALDH9A1, ALDOA, ALDOB, ALDOC, ALPI, ANK3, ANO10, ANXA1, ANXA13, ANXA6, AP1M2, APOA4, APOB, APOC3, APPL2, ATP1A1, ATP5PB, ATP5PO, BDH2, BKGD, BOLA2, BPHL, BPNT1, BTF3, BZW2, CACYBP, CASP1, CAT, CBR1, CBR3, CCAR2, CCDC124, CCT4, CCT5, CDH17, CDHR5, CES2, CHD4, CHMP4A, CKAP4, CMBL, CMPK1, CNOT1, CORO1A, CPS1, CPT1A, CPT2, CRAT, CROT, CRYL1, CRYZ, CSDE1, CSK, CTSS, CYB5A, CYP27A1, CYP2C9, CYP3A4, CYP3A5, CYP4F2, DDAH1, DDX21, DDX39A, DDX3X, DECR1, DEFA3, DGAT1, DGKA, DHRS7, DLST, DNAJC11, DPYSL2, DUT, ECH1, ECHDC2, ECHS1, ECI1, ECPAS, EEF1D, EEF1G, EEF2, EHHADH, EIF2A, EIF3C, EIF3F, EIF3I, EIF3L, EIF4A1, EIF4A3, EIF4H, ELAVL1, ENTPD5, EPB41L3, EPHX1, EPHX2, EPS8L2, ESPN, ESYT1, ETF1, ETFA, ETFB, ETFDH, FABP1, FABP2, FAH, FAHD1, FAHD2A, FAM3D, FASN, FAU, FBP1, FDX1, FH, FKBP11, FMO5, G3BP1, GALK1, GALM, GALT, GART, GBF1, GCHFR, GCN1, GDA, GFUS, GGACT, GLG1, GLO1, GLOD4, GLUD1, GMPPB, GOLM1, GPD1, GPT, GSR, GSTA1, GSTK1, HACL1, HADH, HADHA, HADHB, HAGH, HDHD3, HEBP1, HEPH, HID1, HMGCS2, HMOX1, HNRNPDL, HNRNPF, HNRNPH1, HNRNPR, HSD17B2, HSD17B4, HSDL2, HSP90AA1, HSP90AB1, HSPA8, HSPH1, HYOU1, IARS1, IDH1, IDNK, ILF2, ILK, IMPDH2, IPO5, IQGAP1, IQGAP2, ITGA6, ITGB4, KHK, KLC4, KPNB1, LAMTOR1, LBR, LCP1, LDHB, LETM1, LGALS3BP, LGALS9, LHPP, LIPA, LMNB1, LPCAT3, LYN, MAGOH, MAGOHB, MAOA, MAOB, MAPK3, MBOAT7, MCM2, MCM3, MCM4, MCM5, MCM6, MCM7, ME1, MOGAT2, MPP1, MPST, MRPL13, MRPL4, MSN, MTARC2, MTCH2, MTHFD1, MTTP, MVP, NACA, NAP1L1, NDRG1, NDUFA2, NDUFS1, NECTIN2, NOP2, OAT, OGDH, OTC, P4HB, PABPC1, PAICS, PARP1, PBLD, PCBP1, PCK1, PCK2, PCNA, PDIA6, PDK3, PDLIM2, PDLIM5, PDXP, PEBP1, PECR, PEPD, PFDN1, PFDN2, PFKFB2, PFN1, PGRMC2, PIGR, PKLR, PLA2G12B, PLGRKT, PLIN3, POF1B, POR, PRDX1, PRG2, PRKDC, PRPF8, PSMA1, PSMA4, PSMC2, PSMD2, PTER, PTGR1, RAC2, RACK1, RAN, RBM3, RBM39, RBMX, RBP2, RCC2, REEP6, RIDA, RMDN3, RNF213, RNPEP, RPL10, RPL10A, RPL11, RPL12, RPL13, RPL13A, RPL14, RPL21, RPL23A, RPL24, RPL27A, RPL28, RPL3, RPL30, RPL35A, RPL4, RPL5, RPL6, RPL7, RPLP0, RPS13, RPS14, RPS16, RPS19, RPS20, RPS21, RPS28, RPS3A, RPS4X, RPS5, RPS6, RPS8, RPS9, RPSA, RUVBL2, S100A4, S100A9, SACM1L, SAR1B, SCIN, SCP2, SDHA, SDHB, SEC23A, SEC24D, SELENBP1, SFXN1, SFXN3, SHMT1, SHMT2, SKP1, SLC25A1, SLC25A15, SLC25A20, SLC25A3, SLC27A4, SLC2A2, SLC2A5, SLC5A1, SMIM20, SMIM24, SMPD3, SMS, SND1, SNRPA, SNRPD3, SNW1, SORD, SPTLC2, SRRM2, SRSF2, SSR4, SSRP1, STAT1, STAT3, STIP1, SUCLA2, SUCLG2, SULT1A4, SULT1B1, SULT2A1, SURF4, SYNCRIP, TAP1, TAP2, TAPBP, TBL1XR1, TBL2, TCERG1, TFG, TFRC, TGM2, TIMM13, TIMM8B, TKFC, TLN1, TMED3, TMEM256, TMPO, TMSB10, TPI1, TPM4, TREH, TRIM3, TST, TTC38, TUBA1A, TUBB, TUBG1, TUFM, TXNDC5, UBA5, UBAP2L, UBE2D3, UGT1A1, UGT2A3, UGT2B7, UQCR10, UQCRC2, USP10, VARS1, VDAC1, VIL1, VIM, WARS1, XRCC6, ZC3HAV1

Column: ADVS-8-2003526-s002.xlsx-LCM_A_NR_vs_B_NR-Gene_name
Caption: Supplemental Table 2  Click here for additional data file
Genes (8): COPZ1, GBF1, KIAA1671, RBM8A, RPLP1, SNRPB2, TMED4, VTI1B

Column: ADVS-8-2003526-s002.xlsx-LCM_B_R_vs_B_NR-Gene_names
Caption: Supplemental Table 2  Click here for additional data file
Genes (37): AARS1, ACAT1, ACP2, BCL2L15, BPHL, CA2, CYB5R3, DDAH2, DERA, DHRS7, DNAJA3, DNAJB11, EIF3C, FTL, GALT, GBF1, GPD1, H2AZ2, HPX, IARS1, ISG20, KHK, MAVS, MCM5, MOGAT2, NACA, NPM1, PCYT1A, PDXP, PURA, RAB5A, RPLP2, SEC23A, SFXN3, STAT1, THRAP3, YBX1
